Gene lists read by software from the paper's tables and supplementary files (Rummagene). Names were converted to human gene symbols, whatever the organism studied; row order is not kept.

Genes (11): KCNE3, DNAAF4, TIMP1, SKP2, RARRES1, PLEKHS1, LAMP3, MANEAL, CXCL16, PKDCC, HENMT1
Column: PATH-251-135-s009.doc-3-Table_S4_Twenty-two_coDEGs_from_merging_four_groups_of_DEGs
Caption: Table S1. Clinical information for each individual Table S2. Sample information of the mRNA microarray Table S3. Mann–Whitney test of immune infiltration scores Table S4. Twenty‐two coDEGs from merging four groups of DEGs Table S5. Correlations between DEGs and stem scores Table S6. Univariate and multivariate Cox proportional hazard regression analysis of overall survival and disease‐free survival in training (n = 547), testing (n = 406), GSE62254 (n = 300), and GSE15460 (n = 248) patients according to the five‐gene signature, gender, age, and stage  Click here for additional data file

Genes (11): LAMB2, RGN, GPER1, MST1, DUOX1, GSTA4, PGA4, ADAMTS13, GSTM2, SSC5D, GADD45B
Column: PATH-251-135-s009.doc-3-Table_S4_Twenty-two_coDEGs_from_merging_four_groups_of_DEGs_1

Genes (13): LAMP3, PKDCC, RARRES1, MANEAL, DNAAF4, SKP2, HENMT1, GRIN2D, TIMP1, CXCL16, KCNE3, PLEKHS1, BRCA1
Column: PATH-251-135-s009.doc-4-Table_S5_Correlations_between_DEGs_and_stem_scores

Genes (14): DUOX1, SSC5D, PGA4, LAMB2, GSTM2, RGN, ALB, BCL2L11, GPER1, GADD45B, ADAMTS13, MST1, RET, GSTA4
Column: PATH-251-135-s009.doc-4-Table_S5_Correlations_between_DEGs_and_stem_scores_4

Paper: PMC7317417
